Paper: PMC5999732
Gene lists read by software from the paper's tables and supplementary files (Rummagene). Names were converted to human gene symbols, whatever the organism studied; row order is not kept.

Column: fncel-12-00158.nxml--Enzyme
Caption: Table **2**  Epigenetic enzymes related to inflammation after injuryEZH2JMJD3MeCP2DNMT3BHATsHDAC1SIRT1SIRT2BET proteins
Genes (6): SIRT2 HDAC1 EZH2 KDM6B DNMT3B SIRT1
